Paper: PMC11063905 (part 3 of 15)
Gene lists read by software from the paper's tables and supplementary files (Rummagene). Names were converted to human gene symbols, whatever the organism studied; row order is not kept.

Column: mmc2.xlsx-Table_S2-Her2
Genes (1116): CAMK1D, HTR7, CRHR2, MYBPC1, BAAT, RAC1, CALM3, RPS29, FPR1, IRS4, GPER1, KCNJ6, NUP62, IAPP, FGR, CDKN1C, MAST1, CRP, PTGER3, CYP2A6, CCL25, STAR, CKMT2, APP, LIPF, BMP5, LCK, CYP2E1, MAEA, UGT2B15, HTR1A, BCKDK, PLA2G2A, HTR4, CARTPT, TAF1, NPPC, APOH, PFDN1, FGFBP1, OXER1, NRAP, PDGFRL, HTR1B, DRD5, TACR3, TCF4, RPS6KA2, CCKBR, EDN2, ONECUT1, NTRK3, SFRP5, PROK2, GALR3, SORT1, GLRX3, CTNNA1, RBP4, TMSB4Y, ESR2, PLK3, AMPD1, AACS, KCNJ3, YWHAQ, PLCB1, CCL19, FABP1, NEK10, BCAN, SP1, CLIC1, PDK3, LTB4R, PNOC, SCYL3, GLYAT, MKNK1, PPP3CA, FOS, TBX4, EPHA7, EXOSC10, ENO1, MSTN, CYP19A1, EFNB3, GALR1, FGF4, CXCR2, AVPR1B, NTSR1, AGXT, ADH1B, ACVRL1, CYP2C8, TCAP, ADM, SOX2, CAV3, CYP26B1, PRKAG1, ALDH1A3, CCND3, MAP2K4, FABP4, SERPINB13, ALDH7A1, DDX3Y, PLA2G2E, MEP1A, MAP3K3, ADCY5, MYOCD, FMO5, WNT5A, CYP11A1, SOST, MPO, STK38L, CX3CL1, APOB, ADRB2, TRHR, NMU, CYP2C19, CAMK2G, SORBS2, PLN, RXFP4, GRK5, CHGB, CCL13, GNG2, VIPR2, PPARG, PON2, TAC3, DYRK3, ZCCHC8, PYY, ITPKB, CKM, GRP, PKN3, GSTM5, MLNR, HNF1A, ANG, ACTG1, KLHL13, MAOA, CALCA, MED19, MAFK, FBN1, AGTR1, HTR1F, JUN, IL9, SST, MAPK11, PIK3C3, MAPK3, MAP3K14, FGF10, MYLK3, IL2, ETNK1, NTHL1, SLCO1B1, KCNJ9, TGFBR1, ACVR1, CKMT1A, FOXO1, TP53RK, PLK2, NPR1, BDNF, TNNC2, FBLN1, SLC35D2, OPRM1, LIPE, TTR, RPS6KA3, LGALS3, HDAC4, GNRHR, MYL11, WNT4, TPM2, TYR, MAGEB6, BMPR1A, CYSLTR1, ALDH1A1, TKTL2, KLK2, NOS1AP, SLCO1B3, TRIM63, NUAK2, HRH4, AVPR1A, GC, TSSK2, DES, NPY4R, F2R, CYP3A7, PLA2G1B, BHLHE41, UTS2, MYLK2, VIL1, ELANE, CYP26C1, TAT, BMP2K, PRKG1, UGT2B17, DDR1, MYBPC2, COL1A2, P2RY2, CTCF, PTHLH, RORA, NOS1, UGT2B28, CLK1, CTTN, UHMK1, CXCL6, OXT, MAK, TLR4, CCR3, ADRA2A, SOCS3, ELOVL6, WNT11, P2RY4, CYP2C9, NR0B2, MYH1, MAOB, CSRP3, CSNK1G2, MMP8, FCN2, SCTR, PLA2G10, SERPINF1, GSTO2, BLK, GABRG3, NCOA3, PRP4K, DEFB1, MTNR1B, IRS1, SSX3, DKK1, WNT6, HAND1, FGF18, PICK1, GABRB3, CORT, KISS1R, OXTR, GSTM2, EGR3, MAPK1, UBC, LUC7L2, FGFR2, BRD4, GSTA1, FLNA, HP, CXCL2, ATM, CSK, FLNC, FSHR, NPFFR2, ADCK1, MYL3, NEK8, HMGCL, HAP1, PDYN, GSTT2B, ADRA2C, FYN, PLCG2, NANOG, CD44, FGF9, GP1BA, CRKL, SYT5, CSNK1G1, DAG1, TNNI1, COIL, CXCR5, GCG, MMRN1, PENK, UGT2B4, HSD3B1, DRD3, MAP3K13, HTR2C, TSLP, SEMG1, LRP12, NID1, MAGI3, BMP2, UGT2A3, CSF3, CFD, OCA2, UGT1A8, PDE8B, MAPK14, MC3R, IL4, VIM, GSTM3, MAPK8, PRKCH, OPN4, ROCK2, AQP7, CES5A, DUSP22, SHH, MYOD1, SDC2, KHDRBS2, ADCY9, ARRB2, GPRASP1, LALBA, GHRH, MAP2K2, IGFBP3, AURKAIP1, FGG, NPY5R, TRIM28, HMGCS2, GSTM4, ALX1, TFF2, RIOK2, SAA2, ORM1, STK4, GLP1R, IGSF10, HSD17B2, PPP1R12C, TPM1, SLCO1A2, OTC, PTPRN, NMUR2, CCL16, CYP2A7, NPB, RPS4Y1, NRP1, SCGB1A1, CMA1, BRD3, CAMKK2, ALDH1B1, EEF1A1, NR0B1, SPI1, PRKCI, NPBWR2, PHYHIP, PRSS1, UGT1A3, MGST3, PRKAA1, PLCZ1, LBX1, POMC, AMBP, LPAR2, XCL2, WNT16, FBP2, CXCL12, PIM2, CTSE, KCNH5, STK40, ROCK1, MDFI, GAMT, STK25, CYP1A1, CSF2, HSD3B2, NAT2, SLC10A1, NHERF2, PTH2R, SYK, COL4A6, MOS, SLC27A5, SLC10A2, HCAR2, FGA, CALM1, CXCL5, ANXA2, CSN3, SCD, SSBP4, APOA5, CTRC, DDIT3, ADCY2, ICAM1, GFAP, SMAD4, OPRL1, MAP3K7, S100A1, ITPR2, LEP, CEBPB, REST, SERPING1, EPHX1, PRKCD, DRD2, RPS6KB1, XRCC6, B3GALT1, PRKCZ, BMP6, UCP1, CETP, TTN, TRIM27, PIM1, CCL21, ASMT, AK5, WEE1, HBB, GNA15, PDE6H, NR1I2, CYSLTR2, ODC1, GSK3A, CDK5, GRPR, CCR2, ARHGAP20, BMPR2, TYK2, PRKCG, MC4R, ADCY8, HTR2A, FOXA3, CDK10, PDIK1L, CRIM1, SNRK, CCL18, PIK3R4, KLK3, CDK4, ADAM12, DCLK2, CCL15, MYB, FGF20, LTF, TSHB, CALM2, LATS1, MAP4K2, EEF2K, C8B, PDGFRA, NCAN, CXCL3, KLF1, FMO2, CXCR1, CSN2, ZBTB16, PAK6, NPFF, DDR2, SAP130, LRSAM1, AKT3, MAP2K3, PTGER1, NEB, NR5A1, MIB2, TSSK1B, MIS12, IRAK3, ANKRD1, PTH1R, TRH, GABRB1, SCT, HES1, MC2R, SRGN, GPD1, PRKX, PCSK2, CDX2, RIOK1, PPP1R12A, CACNG2, NKX2-5, SELP, GTF2H1, CCK, PROK1, PRKAG3, PRMT8, PLIN1, GNRH2, UGT2A1, ITPKA, ANGPTL3, CYP3A5, STK36, OXCT1, MYH2, WNT1, GPX1, MCHR1, SERPINA5, CFHR3, PRKACG, APOC3, GNRH1, STYK1, NPW, F2RL3, PAGE4, RPS6KA4, CSNK1A1, EDNRB, SMPX, OBSCN, ADRB3, UGT1A1, MME, PON1, MKNK2, CALML3, OPRK1, FZD4, ZFY, PACRG, FGF23, PF4, MYL1, S100B, RPS6KL1, FES, AHSG, PLG, FHL1, GLP2R, PTH, TACR1, STK32B, TNFRSF10C, SPRY2, ATF4, RPL3L, SMAD3, RXRG, PDPK1, ADH6, UGT2B7, NUAK1, CNN1, MYBPC3, RDH11, ASCL3, CDK3, PAX3, C6, CXCL14, GAST, CYP17A1, IL7R, ACVR2B, AMHR2, PRMT5, KCNA4, UGT1A4, EIF1AY, C3AR1, ACTN1, PNLIPRP3, MARK3, PRKAA2, MBL2, GABRB2, PRKCA, PLA2G3, F2, DLST, HBA2, PRL, CGB7, AQP4, PTAFR, ULK3, KNG1, ZAP70, TF, PAK2, CTCFL, UBE2I, SUMO2, ACTN3, GNGT1, CPE, TGFB2, KRT1, SERPINA11, UGT1A7, TNNI2, GPRASP2, SREBF1, ACTA2, ENTPD8, DLGAP2, F5, F2RL1, OLFML3, MEF2A, KISS1, GRIA4, PLCG1, ZBTB9, BMX, MYC, TCEAL6, F10, MMP2, IFNG, HRH3, PTK6, MED22, WNT5B, NEK4, HBA1, HNF4A, AVPR2, CACNA1S, ANXA1, GNAI2, PLA2G12B, MYOZ1, GNA11, IGF1, GSTA5, PPP1CB, GNAT3, SCYL2, PDK4, TTBK2, STK31, ADRB1, SPINK5, TAC1, ADH4, NOTCH2, NMS, WNT10B, MYH4, SEMG2, CRHBP, TSPO, TNFRSF11A, MAPKAPK5, WIF1, PROKR2, MYL2, CAMK2D, SCG3, PDE3B, GRK6, NKX2-1, BCHE, KIT, NCOA2, PRKACB, LDHD, MTNR1A, WNT3A, MEF2C, MIA, VIP, PDGFRB, WNT2, MAPKAPK2, NCAM1, HTR1E, CDK6, PPP1R3A, BDKRB1, AANAT, GPRIN2, SGK1, OLFM3, EGFR, PDE1C, ITGA7, NME5, FGF2, HBZ, C1QB, TNF, AR, MYOZ2, TMEM212, IL22, PREP, PTGS2, IL21, NFE2, NPSR1, RIOK3, TSSK6, CYP4A11, CRX, RPS6KA6, CGB5, CHRNB2, PLA2G2F, NGF, FGF19, MAP3K8, LACRT, HCRT, HIPK4, PTK2, LPL, DMWD, RAD21, XCL1, MAP2K7, CSNK2A1, PEX5, MGST1, SLN, FGF1, GNAL, IL18, INS-IGF2, ADRA1D, ABCB11, MLN, SPEG, PRKCB, CHRM2, NPPA, CALCB, FMO1, CUBN, IDI2, ADCYAP1R1, RPL27A, EDNRA, PIK3CA, TBXA2R, KCNC2, KCNH8, SULT1E1, GSK3B, MED12, MAPK7, CSNK1E, TIMP1, PPARA, MCHR2, ADRA1A, OLIG3, ID3, CCR6, UGT1A9, EPHB3, NCOR2, SERPINA1, AQP2, NODAL, CD36, LPA, AHSP, CRH, FOXA2, TNIK, FN1, NPY, NT5C1A, AAK1, MTTP, CLU, VRK3, MED21, ALDH9A1, ACVR1B, JUND, GATA4, DSG1, MAPRE1, ADH7, GNAQ, TNFSF11, ADCYAP1, CLK2, C3, CDKL3, PTN, HSPA8, STK16, CSNK1D, COL3A1, F13A1, YES1, ALDH3A1, CDC37, LHCGR, UBE2U, NEK9, FLT1, MMP9, CREBBP, TAL1, IGF1R, TACR2, MYPN, BRD2, KCNJ5, UGT2B10, RPS6KA5, CCR5, IGFBP1, PPP1CC, LDB3, SSTR1, MAPK10, WNT9B, MYOC, AGTR2, CAMK2A, CYP3A43, RDH14, NMRK2, CHP2, PTGFR, MAP2K6, TFG, CYP2A13, BCL6, ACTN2, KCNQ2, IL1B, MLKL, HPR, UCP2, TGFBR2, CREB1, PI3, PZP, CTSG, IL6, ALDH3A2, CPAMD8, SLC9A3, HOXD4, CCND1, IGF2, AKT1, UTS2B, MYF5, SSTR4, NPY2R, SPTB, FASTKD4, COPS7A, LEPR, GATA1, BMPR1B, HSPB3, FFAR1, CRYAA, FPR2, CSN1S1, WNK1, ALDH1A2, IL5, NR5A2, BLVRB, NPY1R, CIDEB, PPP4C, FRK, ADH5, MAGEA12, GRIN2B, RFC1, RNASE8, ITIH2, CAMKK1, ESAM, TNNI3K, LYN, MAP2K5, PKN1, RIPK3, SELE, NHLH1, NPFFR1, CAMK2B, GALR2, EIF3E, MYOT, NMUR1, CCR9, RDH12, CCR7, DAPK2, CCL24, ACKR3, DDC, PXK, TMOD1, MET, GABRA2, SOSTDC1, RXFP1, EP300, CCL14, DYRK4, ACE2, SPAG7, KDM5B, ADH1A, CSNK2B, SERPINF2, SLPI, GSTA3, MYF6, KCNA10, DCLK1, UTS2R, APOA1, GLB1, TYRO3, ZIC4, MAP2K1, STAT3, CIDEA, PRKACA, MYL7, ADORA1, TAC4, MYBPH, CCL28, RGS6, NEK3, OPRD1, CP, RGS4, RAF1, ACOT12, CYP1A2, HBE1, DYRK1B, INSR, NPR2, CYP7A1, PGC, CYP2B6, CCR1, GNG8, ABCC3, PROKR1, CA3, EDN3, STK38, NR4A1, ALB, ID1, PIGR, PPBP, SCYL1, JAK2, XCR1, ALX4, UGT1A10, EPHB4, FASTK, AVP, MYOG, GSTP1, NOG, GSTZ1, EDN1, QRFPR, GHR, TNK2, SLC27A6, TNFRSF1A, CGA, NTSR2, IGSF1, MGST2, TOLLIP, ANKRD2, EPHA3, CDK7, IFNB1, CER1, CALCR, BMP4, PAH, SERPINA4, EGF, SPINK1, GABRA4, SLC2A2, F7, CYP2C18, CHKA, CHGA, DYRK2, ADRA1B, ADHFE1, TH, PGD, RXFP2, TNNC1, MYLK, GGT7, FTL, GPX4, DSE, AURKC, TRIB3, KCNH7, EPOR, CYP3A4, SGK2, FOXA1, ODAM, HTR2B, LRP2, NR1H4, FGB, MC5R, NR3C1, TNNT1, ACTB, GRB2, CYP26A1, TNNT3, PRKCQ, MYH7, HCK, TPM4, CXCL13, SSTR5, MYO15B, ACTA1, FGF8, KCNA5, NTS, PMCH, POU1F1, GHSR, CA4, UPB1, CYP2D6, ADIPOQ, CCKAR, KCNG4, CXCL16, PF4V1, CX3CR1, UGT1A6

Column: mmc2.xlsx-Table_S2-LumA
Genes (2103): KCNE1, KCNA1, PLA2G2A, YES1, GRK6, HAL, MYBPC3, NR2F1, ADRA1D, CARTPT, INPP5D, SULT2B1, AVPR1A, CHRM1, PTEN, HERC1, MITF, PTPRZ1, MAPK1, OR3A1, SLCO1B3, ITGAV, CCDC85B, PIKFYVE, DLG2, PIGR, CDC42BPA, FOSL1, GNRHR, CGB5, UBC, TBX6, IDO1, AMPD1, MBL2, MLNR, STK4, NR5A2, GPER1, JPH2, KCNA3, TNNC2, SERPINA6, PTGDS, GSK3B, RGS7, LPAR3, AMBP, RDH12, RORB, AURKB, PIK3CA, FGF2, NT5C1A, PTPN1, CYP2C8, GNG12, GSR, UGT1A3, GCNT2, KRT5, CSRP3, HRH4, TRIM5, DLGAP2, DGKI, NME5, NR1I2, PFKL, WNT6, DLX1, FPR2, RPS6KA5, PIP5K1B, IRAK3, IL5, MSX1, RET, CSNK1A1, IL12A, CXCR6, RAD23B, OPN4, MYF6, CGB7, CDSN, BDKRB1, CTSG, TACR3, NRBP1, CCL13, CEL, FBN1, MYH7, TACR2, SLC35D2, TMSB4Y, PTH2R, GRB2, CAMKK2, SIX1, POR, NPW, HEMK1, GATA1, WNT3A, CHP2, PRMT5, ENPP3, GOT1, PNPLA3, ITPR3, IL9, LMO1, CCR2, TANC1, MYOCD, RPL22, PRLH, DAZL, MYBPC2, FGA, CLK2, CDX2, RANBP9, CTNND1, UCN, LBP, LYZ, MYL1, ITGB3, VTN, CYP7A1, FMO5, TMOD1, GSK3A, GLDC, SCYL2, CD99L2, RB1, HIRIP3, PDE6H, HSD11B1, CDK9, MEF2A, CD36, ICAM1, PLCB4, DDX5, RIOK3, SYK, CCK, GSTM3, KRT15, WNT8B, SST, GRK1, NCOA3, KNG1, CST3, ADRA2C, PTHLH, AACS, GNAQ, FOXA3, IDH3G, MAGI3, GNG8, MS4A1, NR5A1, THRB, SELE, UPB1, ESR2, TH, CYP8B1, BMP4, NMNAT3, IGF1, GGT5, AK7, PIM3, SSTR1, NRIP1, TERF2IP, APOA5, IL4, MEF2C, CXCL9, SERPINF2, SERPINE1, SERPING1, TNNT3, GPM6A, HSD3B2, TAC1, LCN2, PDK4, S100B, IL2, ZDHHC19, ROS1, CDC34, PTAFR, TCF3, EPHX1, NMUR1, PDC, MKNK2, MAP2K5, MAPKAPK2, ADCY8, CD81, GNRH2, LTF, CHST13, HOXD4, ETS1, GCG, TRIM63, LTB4R, PIP4K2B, ANK1, HPR, SOST, GLRA2, MGLL, MAP3K1, BLK, MYO1C, SERPINB2, DLX2, ALX1, SSTR5, KPTN, DEFA6, TRIB3, ADRB3, NMS, TTR, OPRL1, NME1-NME2, PIK3CB, KCNA7, KHDRBS2, AQP7, HDAC2, COMT, TUBA1A, PDGFRB, ASPA, MC2R, OR5P2, GPRC6A, MTNR1B, GGT7, PDIK1L, RPL3L, TFF2, FZD1, CALML3, DYRK4, UBQLN4, HIPK4, S1PR1, NMNAT2, GALR1, NHLH1, PLCB1, LIPF, PRKACG, HNF4A, UGT1A7, MAPK7, PLA2G1B, NOL7, POU3F3, HSD17B8, CXCL16, SFTPA1, CALB2, RBL2, KCNV2, PIK3R4, PKD2, ABCB11, FOXO1, P2RY2, RNF128, ACE2, TAF1, CAMK2G, CCL28, PF4V1, SMTN, CES5A, CYP26B1, SAFB2, AGTR1, PPARG, EIF1AY, TRIM15, GABRB2, NOTCH1, SIN3A, AMOT, MCHR2, GFPT1, MPI, TMOD3, MYH1, ACAA2, CHEK2, CDK5R1, UNC5D, GDF9, SMN1, COTL1, OSTF1, GNRH1, DTNA, UCK1, PRAME, GH1, CDK10, CPS1, AHSP, ALX4, OXCT1, PTGER3, FGF10, LIPG, PF4, CRY1, PALLD, ACACB, TTK, ADAM19, PFKFB2, CXCR4, PLA2G4A, CAMK2A, GABRG2, HTR2A, TGIF2LX, DLG1, OXER1, PIM1, GATA4, SETD3, CRHBP, CLDN6, GLP1R, ACTN1, HEY2, FGF20, ZBTB16, BDP1, LRP2, TSLP, PXN, CCL22, VRK2, FHL2, MFGE8, CCKBR, SPINK1, FZD10, LACRT, PHB1, MYL3, HRK, BRD4, GSTA3, GPX6, ADIPOQ, CA3, VIL1, UNC45B, F8, RASD1, PRKACA, CNTFR, SFRP5, TNP1, UGT1A4, SOX10, PLA2G2D, MXD1, IGFBP3, PFKFB4, GJA1, UNC119, SLC8A3, CREB1, KCNV1, CRIM1, CD163, CFD, GNAZ, DGAT2, KCNQ3, ZAP70, PENK, ITGA7, LCT, OR6T1, RPS7, CELF1, ENPP2, PER1, TAT, ITGA2B, FLNC, ITIH2, PRKCD, PSMB1, AVPR1B, CA5A, RGS1, FBP2, PPP3CB, RETN, CD22, MAPK3, UGT2B17, GATA5, S100A4, PRKAR2A, RPS6KB1, VIP, CCR4, FABP4, PPARA, KLF1, RPH3A, CYGB, ADCY4, NR2F2, GRPR, ANKS4B, GSTA2, P2RY12, MED15, HBEGF, MEOX2, CTSK, PLP1, CACNA2D1, AHSG, METTL6, RPA1, MLYCD, PDLIM5, F2R, RBP4, SLPI, CYP2C9, UBE2L3, CHAT, SUMO2, CLU, ALDH9A1, FASN, CCKAR, MYOT, VGLL2, KCNA5, AOC3, ADRB1, AGPAT2, PSMD4, ASMT, HDAC4, YY1AP1, NPSR1, CTNNB1, KAT2A, GBE1, GSTM5, CHGB, MED27, CSF2, VIPR1, RIPK2, HK1, SLC28A1, OBSCN, APOC3, GLYAT, TPH2, CLIC5, DRD4, TKT, CYP2D6, MYL2, CALCB, MARK4, SNUPN, TBP, ADM, TFG, CNN1, FLT1, CCR3, DEFA4, SEBOX, ZYX, RIPK3, WNT16, PIP4K2A, UCP1, NR0B1, HRH3, PRMT8, CAMLG, POLR2C, UTS2B, GIPC1, PNMA1, UGT2B7, MYOC, LDB3, HOXB13, RAMP3, PRKCA, MAOB, MC5R, PYY, C3AR1, MAP3K5, ENO1, PNMT, TKTL1, CAP1, DSP, APOA1, LIN7A, TCEAL6, DLGAP1, APC, SLC8A1, NEB, EPHB4, F10, RPS6KA3, CHRNA7, P2RY14, RXFP2, PRB3, SRGN, ADCY2, MMP9, IRS1, DPYD, MMP3, GPD1, MTOR, MAPK8, WNT7B, ATF4, NOC2L, PTH1R, NPY, PTBP1, NTS, LAPTM5, REST, TRHR, FLNA, UGT2A3, STK24, RAC1, ARRB1, FOXA1, HSD17B2, SUV39H1, IGFBP1, PLA2G3, ZMYND19, MYOD1, USH1C, ITGAM, GYS2, MEOX1, ARRB2, CRHR1, NCOR2, SERPINA1, ALOX12, IAPP, PON2, DCD, ARHGAP32, TEAD1, MLN, CES1, FGF8, HAO2, HAMP, TSPAN8, HTR2B, PRKACB, STK16, MDFIC, DDIT3, RFC1, ODC1, YWHAB, DCLK2, S1PR5, CHGA, NEU4, RGS4, CANX, NR2E1, PPP4C, TRAT1, HIBADH, CNTN2, TSSK1B, AQP2, PIP5K1A, VAMP4, RPS6KL1, ADCYAP1R1, GHSR, ISL1, GPR156, LSP1, E2F6, CCL15, TNFSF11, FASTKD5, CDH5, FMO2, OPRM1, CENPB, ACVR1B, UTY, EEF2K, LRP6, SPTB, ALDH1A2, ARHGDIG, NR0B2, SSX4, CYP3A4, ATP2A2, RHOB, CX3CR1, PHYHIP, SNRNP35, EGFR, FZD6, CFTR, DCLK1, CTCF, HTR1F, FOXL2, STK36, PRKAB2, NPY2R, ANG, APOBEC2, ID2, MED14, CCR9, STAT6, HABP4, NAMPT, ALDH1A1, PLK3, HADHB, SLC4A1, APOBEC1, EPHB3, ATF3, NPM1, HTR2C, FABP1, SYNM, KLK6, C5, SLC25A2, WEE1, FIBCD1, AKR1B10, CXCL10, SAP130, OLFM3, PLIN1, NRG2, MAP3K7, TNNT1, ANXA1, RXRB, MOGAT3, IL1A, ID3, AAK1, PPIG, CAV3, DRD3, GIPR, SLC9A2, HNF1B, NOG, KLK3, STK38L, CACNG6, CCND3, MLPH, PRMT2, FBLN1, RAB3B, PRMT3, ADH1A, SERPINB13, ABL2, COL17A1, GSTA5, SERPINA4, RBM17, ATP6V0D2, CPE, MIP, FSHB, CORO1A, PTGDR, IRS4, CTSE, MAST1, GAMT, COL4A3, GCH1, IGF2, SNRK, EN2, MET, GSTT2B, SERPINF1, AKT3, ASCL1, HSPA1A, BMX, UGT1A10, OTX2, DMRT2, F2, CD40LG, GFAP, OGDHL, FGF1, CRYAA, FGR, EDN3, PROKR2, CR2, MGST2, PIK3R1, FTL, ALOX15, GDF5, CX3CL1, NID1, TPM4, DRD5, IL6, GRP, PRKCB, KRT14, PDGFRL, NOX1, CCL23, VPS39, CKMT1A, APOB, GPX1, SS18L1, SERPIND1, TNFRSF1A, GALR3, PKN1, PACSIN1, CYP11A1, TMEM212, POMC, MED19, QRFPR, LATS1, CDK2, PRKCZ, ITPR2, ACTB, NPFFR2, KRT20, PREP, AGRP, PAX7, S100A8, ZZEF1, ADHFE1, G6PC2, PDE3B, SERPINB5, JUN, ACVR1C, PRKAG2, BAAT, GRIP1, CXCL8, NRTN, CAMK2D, SAA2, PKLR, ESRRA, HCAR2, PDK2, KCNC2, CYP2S1, RALYL, PPBP, SLC12A1, CCL18, BARX2, CPAMD8, NKX2-5, UGDH, CEBPB, RHAG, SP1, AGXT2, PLCB3, FGF19, NXPH1, DYSF, GNA11, STAT3, AURKAIP1, SLC27A6, ADCK1, GNAT1, RUNX1, C1QB, GABRA5, CYP26A1, YWHAQ, EIF4B, MAP2K3, EP300, BMPR1B, EIF4A3, SCGB1A1, ERBB4, HIF3A, RAB35, CDH10, IL33R, GRIN2A, GPX4, KCNH5, MED30, GPR4, FES, MSTN, SMAD1, CXCL13, ALK, COIL, FASLG, LIN7B, GRIA4, TAS2R3, SULT1E1, ONECUT1, RXRG, ADORA2B, PRMT6, CYP2A13, MYPN, RDH14, KCNA4, PLA2G4E, CCR6, MED29, NCOA2, BTK, COPS7A, NEUROG3, UGT2B4, LBX1, ALDH1B1, MAGEA12, IFNG, COL3A1, HNF1A, COMMD3, CYP1A2, RASGEF1C, GNAL, LRRFIP1, CSTA, PON1, CPSF4L, ATP6V1B1, ALDOC, TAL1, SAG, FABP9, PDK3, EXOC4, EIF4A2, PPP2CB, WNT1, SORT1, PABPN1, UBASH3A, SGCG, GNG2, CYP26C1, PKN3, APOBEC3C, MMP7, TNFRSF8, WNT2, GAST, CASQ2, RNF122, GTF2H2, ALDH3B2, MYL4, KLK5, MED31, MCHR1, MAP2K6, ATM, KLHL13, GDNF, UGT1A9, CHKA, RPL34, NGFR, NPY1R, C8A, STS, NPY4R, TKTL2, ADH6, PICK1, AFAP1, ALOX15B, CACNG3, GRIN3A, PTGS2, NCAN, DDC, KCNS1, FIBP, NUP62, P2RY13, S100A2, PHAX, HBD, GATA2, GSTP1, ALDH3A1, PRKCG, FHL1, ANXA7, CDK13, CHRM4, HSD17B6, ID4, HMGCS2, GRM7, SDC2, GPX2, DISC1, APP, MTNR1A, XCL2, ABL1, WNT5A, MBNL3, MIS12, INSL3, GNAT3, CORT, SLN, DRD2, RFX5, TWIST1, PIK3R5, CSNK2B, ZFYVE1, MYOM1, INS-IGF2, MAK, CTBP2, NTRK3, RPS15A, SNTG1, STK38, DEFB1, CHD3, MC3R, PITX1, ABI2, LMO4, MGST1, EDNRA, TSSK6, TFAP2B, ACVR2B, CHEK1, CACNA1G, FOXD3, SEC61A1, SEC61B, SDC1, MYLK2, DAPK2, SRD5A1, CD40, PBK, HAND1, TNFRSF11B, HTR6, PLN, SEMG1, SMPX, USP13, FOS, IGSF21, LDHC, NRP1, CORO2B, SCTR, CYP11B2, TES, PDYN, GHRL, NPR2, PRKCI, S100A12, CAV1, MYL11, CDH2, KCND2, DCX, NODAL, HCRT, TSG101, FN1, UGT2B10, LCK, PLG, SPHK1, CCL16, SREBF1, DCC, GMPR, ADCYAP1, MAPKAPK5, LIPA, TFF1, MC4R, GABRG3, NPR3, SSX2IP, DYRK2, LCAT, GLP2R, NGF, ADH4, F13B, MAGEA9, HK2, TYRO3, EPOR, PIK3C3, IGF1R, SHC3, LDHAL6B, KCNJ3, P2RY1, UCP3, CXCR1, LDLR, PACRG, GABRA2, SLC10A1, NEUROG2, CIB2, PLCG1, PNOC, CYP2C19, PAGE4, NRAP, CPB2, TRIM28, PTGFR, HSPD1, FFAR1, CDKL3, NANOG, SCIN, VCAN, TOP3B, VIM, PIK3R3, GSTA1, SSTR3, RNASE8, PRKAA2, WNT3, EYA1, BDNF, CDKN1C, MAP4K2, ANGPTL3, LDLRAP1, MAP2K7, PLA2G10, TUBB1, UCP2, ATP6V0A2, GC, BMP5, WNT2B, PTGER4, HDAC8, EFNB3, CUL2, CYSLTR1, SOX30, SLC2A2, FGF4, WNT4, SPEG, PGC, GSTO2, EIF2AK1, UGT1A6, PLA2G12B, MAPK9, MAG, RIOK2, NEK6, SRPK1, PROK1, CER1, CXCR2, TSPO2, EEF1A1, TFPI2, FGFR4, ITPKA, DGKH, CRCT1, MAP2K2, ARMC6, NANOS1, PEX5, CKB, FGF3, PDPK1, TSSK2, F13A1, MAPRE1, TRPC5, APOH, ETV6, PRP4K, ZBTB33, DES, ADCK2, NCOR1, GNAI2, MYF5, NPFF, STK11, SSX3, HP, CYP1A1, TUBA8, NHERF1, TNNI3K, ALDH7A1, PRKAA1, EIF4H, PRKCQ, KRT1, NTSR1, SPI1, MAFK, CALCRL, ALAS2, RUNX1T1, TF, CALML6, MRGPRX2, PXT1, ASCL3, ELK4, TTBK1, XCL1, DAB2, HBA2, CYP3A5, TOLLIP, PRKG2, EIF3I, LGALS3, CADPS2, ANP32A, MASP2, SCG3, ZHX1, PTGER2, TBX4, TEX12, PAK4, ELANE, SEMG2, PTK6, PRKAG1, SLC10A2, PDE8B, TBXA2R, KCNQ2, SSX2, FCN2, PPP1CC, MEP1A, CGA, KCNQ5, CETP, KIT, GPR18, ALDH2, OR2M4, TTN, IL3, ADSL, G6PC1, AVPR2, PAPSS2, CIDEB, OLIG1, SAT1, CYP2A6, TAS2R8, DKK1, TAAR1, BMP1, CRKL, CSF2RA, GABRB1, NF1, GRB10, DLK1, LYN, PDE2A, SAP25, HAP1, MMRN1, HES1, NRBP2, KLK13, IKBKG, CYP2C18, ACTG1, EPS8L3, ADH7, KEL, BMPR2, AGTR2, MSMB, PARD3, UTS2, TACR1, PPP1R14A, PLCD3, NPB, BUB1, MAEA, TGFB2, SYT5, LRP12, IL12B, WNT9B, MAP3K3, KAT5, EPB41L1, KRT19, TRIM27, PCP4, SOCS3, TLE1, OTC, NR3C1, SRD5A3, PROK2, SIK1, CTNNA1, RPS4Y1, AQP5, HCRTR2, CKMT2, CYP2A7, GUSB, CYP2J2, ORM1, NEK10, CRH, NCAM1, AICDA, FPR3, NPBWR2, CDK5, PAH, ALOX12B, EPHA5, MMP8, HSD3B1, TPM2, SOX2, PAK1, HCK, VIPR2, STK10, KCNG3, GTF2H1, SPRR1B, ITPKB, STK25, PTK2, NEK4, IFNGR2, MAPK11, MED23, GTF2F1, DAG1, IGSF10, SSBP4, MKNK1, GP6, ZNF410, PTGIR, BCL11A, SCD, ADRA1B, PIP5K1C, ANXA2, AK5, EFNA3, CACNA1S, TIMP1, DEFB4A, RLN3, TSHB, JAK2, TYRP1, TNNI1, UGT2B28, CFHR1, THBD, BRD2, SUFU, IGFBP4, RGS6, SSTR4, ADRA1A, CYP21A2, OR7A5, RBPJ, NTHL1, SNAI1, CALCR, PPP1R3A, CXCL12, CYP3A7, ME3, CLIC6, PSKH1, CSNK1D, ODAM, TGFBR1, GAD2, BLVRB, FPR1, IDH3B, CRX, ABCC2, IL17A, GFRA2, RPS6KA6, ZCCHC8, WNT9A, LEPR, EREG, CNDP1, WT1, PMAIP1, PRL, NUAK2, MOS, FGL1, EPHB2, UBE2I, KISS1, PINX1, NPR1, CYFIP1, NLGN1, MAP3K4, CCR5, PFKFB3, IL1B, ACKR3, CCL21, FGFR2, DLG4, CSN3, IL22RA2, IFNA1, TCL1A, MAP3K11, ALDH1A3, AVP, SNCA, AURKC, NFE2, CTTN, PLA2G2F, MME, PLAU, UBE2U, OXT, EDN1, MACF1, PFN1, PMCH, SOD2, CYP19A1, FZD9, SLCO1A2, CDC42, ASS1, FGF23, FOXA2, MYLK3, IL23R, GRB7, NPFFR1, GGT1, RAF1, IFNGR1, SCYL1, MPO, CMPK1, NEK9, EDNRB, CALM2, ADH1B, CCL11, GRK7, RIOK1, MYOZ1, CCR10, BBOX1, ASIP, CYP4A11, PTK2B, NAT2, RAVER1, TTBK2, IRAK1, MYH2, PCYT1B, KCNH3, CHD9, TERF2, CSNK1G2, S100A9, UPK3A, CLIC1, CCL14, GNA15, TAC4, MDM2, CRLF2, PLA2G7, PDGFRA, PNLIP, PROKR1, NR1H4, CXCL6, ETNK1, ADCY7, PRKCH, CMTM6, RXFP1, GOT2, HBZ, UGT2B15, CACNB2, XRCC6, ENPP6, F2RL3, NRXN3, RELA, CSN2, IGLON5, ACOT12, HDAC1, DSC2, MAP3K13, SGK1, CPNE3, GPC1, SMAD2, RGS18, KDM5B, LPA, PTGER1, KISS1R, CXCR5, CCR1, ADCY1, CRHR2, KAT2B, ANXA6, MDFI, TYR, INPP1, GPX3, GJA3, NTSR2, CSK, TRH, ERBB2, EPHA3, HTR1E, MAOA, CP, PEBP1, CSF3, FGF9, ANKRD1, GSTK1, SERPINC1, GNAS, HSFX1, LEP, ALDH3A2, MYO7A, NT5C2, CAPN1, GREM2, STK32B, SRF, KRT6A, FGB, MYL10, NT5M, PLK2, NDUFB11, MYC, PCSK1, CDK4, OPRD1, PAX5, MAP2K4, TNF, HSPA8, GNG13, HBE1, EIF4E, TNK2, GRK5, NOS2, DDX3Y, STK31, PRKG1, ARNT, CNR1, SPTAN1, USP15, EGR3, HTR1B, KLRK1, YWHAG, CUBN, MED20, NEK3, GABRA1, ESRRG, AKT1, HNMT, LDHD, WIF1, CXCL14, GLRA3, NMRK2, CXCR3, F5, GJB1, EPB41, LALBA, CACNG2, ACTN3, UCN3, AOC2, PPP1CB, BLVRA, TAC3, OXTR, DDR2, PTPN5, IFRD1, FCER2, ELSPBP1, AK1, PLAUR, PRM1, CCL17, B3GALT1, PRKAG3, CCR8, SETDB1, TRMT11, TYK2, MORF4L1, PPP1R12A, MYBPC1, INPP5A, SLCO1B1, DYRK3, C3, CRP, ACTA2, TCAP, MED21, CAMK1D, GABRA4, WNT7A, KRT39, XK, CMA1, ARAF, F2RL1, CALML5, KLK2, SOSTDC1, GSTM2, LPL, CCND1, NR4A1, ZBTB9, HTR1A, TNP2, NFKB1, CCL5, MDK, UGT2A1, CSNK1E, NRG1, MED22, RGS10, KCNH8, UPP2, SPAG7, HEY1, AXL, SGK2, BCKDK, SYT1, HSPB3, TAS2R13, SNAP25, PPP3CA, BARX1, AR, PCSK2, TGFBR2, ZNF263, EYA2, TRIM54, NOTCH2, CSN1S1, EGR1, ANKRD2, VASP, PFKM, UGT1A1, CYP17A1, OLIG3, KLK1, WNT5B, MASP1, SOX8, CYBB, MYH13, GRIN2B, RYR1, CDK3, WTIP, GNA14, RPS6KA2, UBE2J1, SLC6A3, COL1A2, FMO1, EPHA7, QRFP, UCHL5, NRXN1, KLB, AK2, EEF1G, SMC6, STYK1, LIPE, MYLK, XCR1, PLCZ1, P2RY4, NMUR2, C9, INHBB, CAMK2B, HIRA, GALR2, PAX3, ACTN2, MYBPH, TNIK, DEFA5, CDIPT, TNNC1, NOS1, KCNG2, GHR, NGB, CAMP, EDN2, TPM1, ACKR1, ID1, NUAK1, PYGL, FABP6, UTS2R, UTRN, HSPB2, ME1, RXFP3, DLG3, CXCL11, PXK, CCL20, NOS1AP, UCK2, PYGB, TLR4, PPP1R12C, ACACA, CYP3A43, PI3, HBB, ABR, MYOG, GNG11, FSHR, NMU, CALM3, RAD21, ACTA1, LHCGR, LCMT2, PIK3C2G, KCNH4, MAP2K1, CCL19, IL25, DYRK1B, TRIM72, OPRK1, MAGEA11, ALDOB, JUP, ARHGAP20, PIM2, GLB1, ROCK2, CDC20, MED12, ADH5, CCL7, LHB, KCNH6, FZD4, DHDH, NEK8, IL22, MAP3K14, SIRT6, ZSWIM2, CRIPTO, ADORA1, WNT10B, FOXO3, SMN2, MMP2, SOCS5, CCL25, SREBF2, UPP1, PTH, KRT18, VRK3, CLK1, MYO6, FASTKD4, CCL4L2, ADRB2, TSC22D3, WNT10A, ALB, USP6NL, CPSF3, GPR15, DUSP26, NFATC1, SAA1, GRM4, SMAD7, TAOK1, BHLHE41, NUCLEOLIN, FAAH, IPMK, CA4, CDK6, INSR, RXFP4, DDR1, KCNJ5, SMAD4, PFKFB1, ROCK1, ATP2A1, HADH, IL18, WNT11, CES2, CCL26, NUPR1, ATP6V0A4, ZFY, RCVRN, CBX1, PRTN3, CCR7, SORBS1, MLX, MYT1, GNGT1, MED1, NPY5R, CIB1, BRCA1, CALM1, AGXT, HSD17B12, SHH, ACVR1, ADAM12, DPYSL5, PLA2G6, SERPINA5, LCOR, CTSD, POU1F1, AADAC, OR7D2, SFRP1, CMTM2, CDK5R2, POLK, RIF1, MAPK10, CNPY1, BMP7, FRK, EXOC7, AUH, GP9, SYT4, BRD3, POU5F1, TP53, HSP90AA1, KCNH7, KRT17, TLN1, HTR4, PFDN1, CCL24, NPS, AQP4, NEK2, HTR7, PRSS1, GABRR1, PNLIPRP3, TNN, LPAR2, PON3, TRIM29, ACYP2, C6, GSTM4, TTF2, DUSP22, ZBTB44, MTTP, UGT1A8, EXOSC10, MAPK14, SCT, MATK, PTPRN, INPP5K, SPARC, NOS3, CDH13, MIB2, ELN, PAK6, GLRB, LRSAM1, BMPR1A, TP53RK, NT5C1B, RAB27A, HBA1, CSNK2A1, TBX21, SCYL3, XRCC4, SOX18, GLRX3, APOC2, GGT6, PLCG2, GPRASP2, PAEP, CREBBP, WNK1, EGF, VHL, GPR55, TRIB2, STK40, S100A7, SIRT1, CCL1, PTGDR2, CCL3, NT5E, GHRH, CXCL5, SPTA1, BCHE, CYP2B6, TCF4, LMX1A, PRDM10, FASTK, UHMK1, KCNA10, GSTZ1, RPS6KA4, KRT6B, GPRASP1, FGFBP1, ZSCAN20, C4BPB, MGST3, DCN, SMAD3, MAP3K8, COX17, ACVRL1, ITGA2, CXCL3, OLFML3, CXCL2, PKP1, TNNI2, APCS, CARM1, ADD2, BMP2, SFTPA2, IQGAP1, APOA4, RHO, LMO3, LGR5, FYN, ST7, SUMO4, SNW1, BMP6, PRKX, USP25, NEK7, JUND, DSG1, CKM, ADRA2A, HMGCS1, HMGN3, PSMA8, MARK3, DCK, TRPV6, MLKL, HMOX1, TCF21, ULK3, ZIC4, CDK7, EPS8, MYL7, KCNG4, GABARAPL1, NPPA, EFNA1, S100A1, PPP4R4, ADCY5, STAT5B, FSCN1, KCNQ1, DUSP1, MYB, PTN, GOLGA5, PAK2, KCNG1, GRIN1, UGT1A5, CSNK1G1, FGG, WNT8A, ZNF606, CYP11B1, RPS6KA1, NPPC, CITED1, ADIPOR1, CEND1, HSF1, LRRC7, MIER2, NT5C, PPP1R9B, EIF3E, CAMKK1, PLA2G2E, HTR5A, KCNAB3, MAGEB6, CHRM2, BMP2K, PRMT7, PZP, CALCA, CPNE6, ELF5, OR10A3, CRYAB, REN, NEBL, DGKB, TALDO1, CYP2E1, HSD3B7, SUZ12, FEV, TPM3, STXBP1, LCMT1, MYOZ2, TCF12, DDAH2, C8B
